Source: Rummagene, which extracts columns of genes from supplementary tables. Genes are given as human symbols even where the study used another organism, and not in the table's order.

Genes (8): ACTA2, GAPDH, IL6, JUN, MMP9, SMAD2, SMAD3, TNF
Column: fphar-13-1003684.nxml--Primer_name
Caption: to flow cytometry to determine whether the surface antigens specific to MSCs were present (**Table 2**)  Flow cytometry analysis of ADSCs and BMMSCs lines confirmed the presence of MSC markers CD90, CD73, CD29, CD44, and CD105. Percentage of cells expressing the specific antigens for ADSCs and BMMSCs was analyzed using Kaluza software for 4 independent experimentsADSCs(%)CD90CD73CD29CD44CD105

Paper: PMC9589060
